Paper: PMC5522607
Gene lists read by software from the paper's tables and supplementary files (Rummagene). Names were converted to human gene symbols, whatever the organism studied; row order is not kept.

Column: peerj-05-3590-s002.xlsx-C11_vs_C23-Homo_Sapiens_annotated
Caption: T11 vs. C11, T23 vs. C23, and T11 vs. T23 can be found in **File S2**  DE genes microarray names and annotated names  Click here for additional data file
Genes (128): A2M, ABCA2, ACTA1, ADGRV1, AJAP1, ALOX5, ARMH1, BTBD6, C5, CALR, CCDC134, CFAP100, CFAP107, CFAP298, CFAP68, CFAP90, CIMIP2B, CISD2, COMMD1, CSMD1, CSMD3, CTSK, CUL2, CYB5D1, CYP17A1, DOCK7, DRC10, EEF1A1, EFCAB6, EFHC2, F9, FAM47B, FAT4, FBXL14, FOXD3, FOXRED2, FRRS1, FYN, FZD4, GATM, GIGYF2, GKAP1, GNG11, GPR45, GPSM2, GUCY1A1, HSP90B1, HSPA5, HYOU1, IFT25, IQCH, JKAMP, KIF3A, KIF9, LKAAEAR1, LRGUK, LRRC34, LRRC9, LRTOMT, LTBP1, MALRD1, MASP1, MBOAT2, MCRS1, MIEF1, MLH1, MOK, MRPL46, MT-CO2, MT-ND4, MT-ND5, MUC4, NCBP2, NDST2, NDUFA5, ODR4, PACRG, PADI2, PCSK6, PDE4A, PDIA4, PEX5, PFKP, PHF20L1, PLOD2, PLXDC2, PP2D1, PPARGC1B, PPIB, PROC, RAB34, RABL3, RERE, RPIA, RPL26, RPL32, RPL5, RPS23, RSPH1, SACS, SAXO2, SAXO4, SCD5, SERPINB8, SF3A1, SLC35A2, SLC35H1, SLC6A1, SNX7, SOD1, SPAG16, SPAG6, SPON2, SRPX2, STON2, STT3A, SYT2, TCHP, TEF, TEKT1, THRB, TP53RK, USP16, VKORC1, VWA3A, WNT2, XKR6, YPEL5

Column: peerj-05-3590-s002.xlsx-T11_vs_C11-Homo_Sapiens_annotated
Caption: T11 vs. C11, T23 vs. C23, and T11 vs. T23 can be found in **File S2**  DE genes microarray names and annotated names  Click here for additional data file
Genes (517): AASS, ABCA1, ABHD17C, ABHD4, ACADSB, ACOX2, ACP5, ACSBG2, ACSL1, ADAMTS12, ADAMTS16, ADAMTS17, ADAMTS2, ADAMTS7, ADGRB2, ADGRD1, ADRB1, ADRB2, AFF3, AGRN, AGTR2, AGXT, AJM1, ALDH1L2, ALDH2, ALDOA, ALOX15B, ALPL, ANKK1, APLP1, AQP10, AQP3, AQP4, AQP7, AQP9, ARFGAP1, ARHGAP20, ARHGAP32, ARHGDIA, ARHGEF6, ARIH1, ARMH1, ARSB, ARSI, ARX, AS3MT, ATF2, ATF5, ATP2B1, ATP7A, ATP7B, BCAR1, BCAS3, BCL2, BCL2L2, BHMT2, BICC1, BMAL1, BMP1, BRCC3, BRD3, BTG1, C4orf33, CACHD1, CALM2, CASP3, CASR, CAT, CAV1, CBFB, CBS, CD163, CDADC1, CDC34, CDCP2, CDK5R1, CDKN1B, CELA2A, CERT1, CHAC1, CHD1, CHMP2B, CHRNA3, CILP, CLIP4, CMIP, CNOT4, CNTNAP1, COG7, COL2A1, COL6A6, CPA2, CPAMD8, CRB1, CREB1, CREB3L2, CREB3L3, CREM, CSNK1A1, CSRNP2, CSRP1, CTNNB1, CTSL, CYB5R3, CYBB, CYP2U1, CYP46A1, CYP4F3, CYTH3, DELE1, DENND1A, DENND6A, DHRS9, DIO1, DIRAS1, DLC1, DLL1, DMBT1, DMGDH, DNAJB1, DNAJB4, DPH3, DUS1L, DUSP10, DUSP6, DUSP9, EBF2, EDIL3, EEIG2, EGR1, EHD1, EHD3, EIF2AK3, EIF3J, ELF2, ELK1, ELK4, ENTPD1, EPB41L2, EPHA4, EPHB1, ERC2, ERG, ERI2, ERN1, ETV6, EXOC7, EXOSC10, EXT1, F8, FABP1, FAF1, FAH, FAHD2A, FAM199X, FAS, FBLN1, FBN1, FBXO30, FCN1, FDX1, FERMT2, FEV, FGFR1, FGFR2, FGFR4, FHIT, FIBCD1, FLNB, FOXD4, FOXO1, FRMD8, FRZB, FSCN1, FSCN2, FST, FSTL1, FUBP3, FZD5, FZD8, GALE, GARNL3, GAS6, GCK, GDF6, GGT1, GLIPR2, GLRX, GLUD1, GLUD2, GNAT2, GNMT, GPR83, GPSM2, GPT2, GTF2B, GUCD1, HECW2, HEPHL1, HIF1A, HIPK2, HMOX2, HRH2, HSPA1A, HSPA2, HSPA8, HSPBAP1, IFRD1, IFRD2, ILK, IMMT, INF2, ING1, ITCH, ITGA1, ITGA2, ITGA6, ITGB1, ITGB2, ITGB5, ITPK1, IVD, IVNS1ABP, IYD, JAZF1, JMJD4, JUN, KATNAL1, KCNJ12, KCNJ8, KCNJ9, KCNK3, KIF1B, KLF13, KLF5, KLHDC2, KLHL12, KLHL20, KLHL5, KYNU, LARP6, LCTL, LHFPL2, LIPA, LMTK1, LMTK3, LONP2, LOXL4, LRIG1, LRP12, LRP4, LTBP1, LTV1, LYRM4, LYSMD3, MACO1, MAD1L1, MAF, MAPK6, MCCC2, ME1, MEF2A, MEGF6, MELTF, MEP1B, MFAP4, MFSD12, MIEF1, MINPP1, MIOX, MME, MMP17, MORC2, MSR1, MSRB3, MT-ND4, MT-ND5, MTNR1A, MTSS2, MUS81, MYH14, MYH3, MYL9, MYO10, MYO6, MYO9A, NAAA, NAGA, NCAM1, NCAM2, NDOR1, NEDD4L, NEDD9, NEK6, NFE2L1, NFIA, NFKB2, NGLY1, NLK, NPHP1, NPTX1, NPTX2, NRP2, OIT3, OPRK1, OTX1, PAH, PAIP2, PAPPA2, PARD3, PARD3B, PARD6B, PARVA, PAX2, PAX3, PAX7, PCK1, PCSK6, PDCD6IP, PEBP4, PGGHG, PHC2, PITPNM3, PIWIL2, PLA2G4A, PLCH2, PLEKHG7, PLG, PMS1, POLR3H, POSTN, PPIL6, PPM1E, PPM1K, PRDM6, PRG4, PRICKLE1, PRICKLE2, PRKAR1A, PRKCD, PRSS12, PRSS16, PRSS23, PTPN14, PTPN21, PTPRC, PTPRU, PXDN, PXN, RAB20, RAB30, RAB37, RAP1B, RAPGEF1, RAPGEF2, RAPGEF4, RASAL2, RASGRP3, RBCK1, RBM24, RCAN1, RFX7, RGS19, RHOBTB1, RHOU, RMND1, RNASEH2B, RNF11, RNF44, ROBO1, ROBO3, ROR1, RPS27L, RPS6KA3, SAMD4A, SCARA3, SDCBP, SEMA5A, SEPTIN1, SESN1, SET, SFI1, SH2D3C, SH3GL1, SH3GL3, SHH, SIDT1, SIK2, SLC16A10, SLC16A8, SLC16A9, SLC17A9, SLC25A1, SLC25A10, SLC25A16, SLC25A20, SLC25A31, SLC25A36, SLC25A37, SLC25A38, SLC2A8, SLC30A7, SLC34A2, SLC35E1, SLC35E2B, SLC35G1, SLC36A3, SLC37A2, SLC38A12, SLC39A10, SLC44A2, SLC4A2, SLC4A3, SLC4A7, SLC4A8, SLC5A6, SLC75A1, SLCO4A1, SMAD1, SMAD2, SMAD3, SMC6, SMYD4, SNAP29, SNX11, SNX7, SOCS3, SORL1, SPDEF, SPINT2, SPNS1, SPON2, SPRY2, SPSB1, SPSB3, SQSTM1, SRA1, SSR1, ST14, STAM, STARD10, STARD13, STIM1, STK11, STK26, STK40, SULT1B1, SULT1E1, SURF4, SYDE2, SYNE2, TANGO2, TBC1D17, TBC1D25, TENT5C, TES, TFG, TFPI2, TGS1, THBS2, TIE1, TIGD6, TIMP4, TMEM68, TMEM86A, TNFRSF19, TNS2, TOB2, TP53I3, TRAF3, TRAF4, TRAF5, TRIM45, TRIM55, TRIO, TRPA1, TRPC5, TRPV4, TRPV6, TSPAN3, TUBG2, TXNDC11, TXNRD1, TXNRD3, TYR, UBAC1, UBE2E3, UBE2W, UBIAD1, UCP2, UGT2B7, UNC13D, URAD, UROC1, USO1, USP10, USP54, VWA2, WNT2, WNT5B, WRN, XAF1, XIRP2, YAP1, YLPM1, ZC3H12C, ZC3H12D, ZFAND2B, ZFAND6, ZFP36L1, ZKSCAN7, ZMIZ1, ZMYND8, ZNF598, ZNF622, ZNF93, ZNRF3

Column: peerj-05-3590-s002.xlsx-T23_vs_C23-Homo_Sapiens_annotated
Caption: T11 vs. C11, T23 vs. C23, and T11 vs. T23 can be found in **File S2**  DE genes microarray names and annotated names  Click here for additional data file
Genes (393): ABCA1, ABCA2, ABCA3, ABCB1, ABCD3, ABCF1, ABHD17C, ABHD4, ACOX2, ADAM10, ADAMTS16, ADGRB2, ADRB1, ADRB2, AFF3, AGXT, AJM1, AKAP10, ALOX15B, ALOX5, ANKK1, ARFGAP1, ARHGAP32, ARIH1, ARL13B, ARX, ATF2, ATF5, ATP5MC2, ATP7A, ATP7B, BAHD1, BCAS3, BCL2, BCL2L2, BICC1, BMP1, BROX, BRS3, BTG1, C3, CACHD1, CALM2, CALU, CAT, CBFB, CBS, CDK5R1, CDKN1B, CELA2A, CERT1, CFAP107, CFAP251, CFB, CFH, CHAC1, CHD1, CHIA, CHMP2B, CHRNA3, CIMIP5, CLIP4, CMIP, CNTNAP1, COPG1, CRB1, CREB1, CREB3L3, CREM, CRLS1, CSNK1A1, CSRNP2, CTSL, CYB5R3, CYBB, CYCS, CYP17A1, CYP4F3, DDX5, DEGS1, DELE1, DENND6A, DHRS9, DIRAS1, DLC1, DLL1, DNAJB1, DNAJB4, DPH3, DUS1L, DUSP10, DUSP6, DUSP9, EBF2, EDIL3, EEIG2, EFHC1, EFHC2, EGR1, EHD3, EIF3H, EIF4G1, ELK4, EPB41L2, EPHA4, ERC2, ERG, ETNPPL, ETV6, EXT1, F8, FAAH2, FAIM2, FAM199X, FAM47B, FBXO30, FDX1, FERMT2, FEV, FGFR1, FGFR2, FIBCD1, FOXD4, FOXO1, FRY, FRZB, FSCN1, FSCN2, FST, FZD5, FZD8, GARNL3, GAS6, GATM, GLIPR2, GLUD2, GOLGA6L6, GPR83, GPSM2, GTF2B, GUCD1, HDLBP, HECW2, HIF1A, HIPK2, HMOX2, HRH2, HSP90B1, HSPA13, HSPA1A, HSPA5, HSPA8, HSPBAP1, IFRD1, IFRD2, ILK, ING1, IQCH, ITGA2, ITGA6, ITGB1, ITGB2, ITGB5, ITPK1, IVNS1ABP, IYD, JAZF1, JUN, KCNJ12, KCNJ8, KCNJ9, KIF16B, KIF1B, KIFC3, KLF13, KLF5, KLHDC10, KLHL20, KLHL5, LARP6, LHFPL2, LIPA, LMAN2L, LMTK3, LONP2, LRGUK, LRP12, LRRC34, LYSMD3, MAD1L1, MAF, MALRD1, MAPK6, MBTPS2, MEF2A, MIEF1, MIOX, MMP17, MOK, MRPS7, MSRB2, MT-CO1, MT-CO2, MT-CYB, MT-ND3, MT-ND4, MT-ND5, MTSS2, MUC4, MYO6, NAPEPLD, NCAM1, NCAM2, NEDD4L, NEDD9, NFE2L1, NGLY1, NLK, NUCB2, NUP155, OPRK1, OTX1, PAIP2, PAPPA2, PAPSS1, PARD3, PARD3B, PARVA, PAX2, PAX3, PCGF3, PCK1, PCK2, PCSK6, PDCD6IP, PDIA4, PEBP4, PHC2, PITPNM3, PIWIL2, PLA2G4A, PLEKHG7, PLXDC2, POLD1, PPARGC1B, PPIL6, PPM1E, PPM1K, PRICKLE1, PRKAR1A, PRSS23, PTK2, PTPN14, PTPRU, PXN, RAB20, RAB30, RAB37, RAB38, RABL3, RAP1B, RAPGEF1, RASA1, RASGRP3, RBM24, RCAN1, RDH11, RGS19, RIBC2, ROBO1, ROR1, RPL26, RPL5, RPS27L, RPS6KA3, RTN4, SACS, SAMD4A, SAR1B, SAXO2, SCUBE1, SDCBP, SELP, SEMA5A, SESN1, SH2D3C, SHH, SIK2, SIRT3, SLC16A10, SLC16A8, SLC16A9, SLC17A9, SLC25A1, SLC25A10, SLC25A31, SLC25A36, SLC30A7, SLC31A1, SLC34A2, SLC36A3, SLC39A10, SLC44A2, SLC4A7, SLC4A8, SLC5A6, SLC75A1, SLCO4A1, SMYD4, SNAP29, SNX11, SNX18, SOCS3, SORL1, SPDEF, SPINT2, SPNS1, SPON1, SPON2, SPRY2, SPSB1, SPSB3, SQOR, SQSTM1, SRA1, SRPX2, SSR1, ST14, STAM, STARD10, STARD13, STIM1, STK40, SURF4, SYDE2, SYT2, TANGO2, TBC1D25, TBC1D4, TCAIM, TEKT1, TENT5C, TES, TFG, TFPI2, THBS1, THRB, TIMP1, TMEM86A, TNFRSF19, TNIP1, TNS2, TOB2, TRAF3, TRAF5, TRIM45, TRIM55, TRPA1, TRPV4, TRPV6, TSPAN3, TXNRD1, TXNRD3, TYR, UBE2E3, UBE2W, UBE2Z, UBE4A, UCP2, UMOD, URAD, USO1, USP10, USP54, VWA7, WDSUB1, WRN, XAF1, XIRP2, YAP1, ZC3H12C, ZC3H12D, ZFAND2B, ZFAND6, ZFP36L1, ZKSCAN7, ZMIZ1, ZMYND8, ZNF143, ZNF598, ZNF622, ZNF93, ZNFX1

Column: peerj-05-3590-s002.xlsx-T11_vs_T23-Homo_Sapiens_annotated
Caption: T11 vs. C11, T23 vs. C23, and T11 vs. T23 can be found in **File S2**  DE genes microarray names and annotated names  Click here for additional data file
Genes (132): ACAN, ACSL5, ADAMTS2, ADCY9, AGRN, ALDH2, ANPEP, AQP10, AQP7, AQP9, ARHGAP20, ARMH1, ASPG, B3GALNT2, BMPER, CA12, CA13, CACNA1C, CCDC134, CCND2, CD151, CDCA7L, CDK7, CFAP90, CHAC1, CHKB, COL5A1, COL6A6, COLEC12, CPA2, CRIM1, CRY1, CRY2, CRYZ, CTSO, CUL2, CYP17A1, CYP1A1, DMBT1, DNASE1L2, DNASE1L3, EEF1A1, FASN, FBN1, FNIP1, FOXD3, FZD8, GALE, GEMIN8, GFM1, GGT1, GIGYF2, GKAP1, GNG11, GP2, GPSM2, GSS, HEBP2, HLF, HMX3, HSPG2, ITGA2, L1CAM, LPCAT2, LRMDA, LTBP1, MEGF6, MELTF, MFGE8, MMP2, MRPL46, MTHFR, MTNR1A, MYD88, MYH14, NDUFA5, NEIL1, NOTCH2, NPTX1, NRCAM, OIT3, P4HB, PGBD4, PLCD1, PLCH2, PLOD2, POLR3H, PPP1R12B, PRRT1, PUM2, PWP2, RAE1, RAPGEF4, RERE, RGS2, RHBG, RNF11, SCD, SCD5, SEPTIN1, SIAE, SLC16A2, SLC2A8, SLC35A2, SLC37A2, SLC4A2, SLC4A3, SLC7A14, SMOX, SMYD4, SNX7, SPINT2, SRD5A2, STK26, STON2, SUSD2, SYNE2, SYT17, TAGLN2, TCHP, TEF, TFPI2, TIGD6, UBAC1, UBIAD1, VKORC1, WNT2, WNT4, XDH, XPC, YIPF7, ZSWIM4

Column: peerj-05-3590-s002.xlsx-Unique_T11_vs_C11-Homo_Sapiens_annotated
Caption: T11 vs. C11, T23 vs. C23, and T11 vs. T23 can be found in **File S2**  DE genes microarray names and annotated names  Click here for additional data file
Genes (170): AASS, ACP5, ACSL1, ADAMTS17, ADAMTS2, ADAMTS7, ADGRD1, ADRB1, ADRB2, AGRN, AGTR2, ALDH1L2, ALDOA, ALPL, APLP1, AQP3, AQP4, AQP7, ARSB, ARSI, ATP2B1, BCAR1, BHMT2, BMAL1, BMP1, BRCC3, BRD3, C4orf33, CAPN8, CASP3, CASR, CAV1, CD163, CDC34, CILP, CNOT4, COL22A1, CPAMD8, CSRP1, CYP46A1, CYTH3, DIO1, DMGDH, EHD1, EIF2AK3, ELF2, EPHB1, ERI2, ERN1, EXOC7, F5, FAF1, FAHD2A, FAS, FBLN1, FBXW11, FGFR1, FGFR4, FHIT, FLNB, FRMD8, FSTL1, FUBP3, GALE, GAS6, GCK, GGT1, GLRX, GNAT2, GNMT, GRM3, HHIPL2, HSPA2, HSPB3, IMMT, INF2, ITCH, IVD, JMJD4, KCNK3, KLHL18, KYNU, LCTL, LHPP, LIPA, LIPG, LMTK1, LRP4, LTV1, LYRM4, MAZ, MCCC2, ME1, MEP1B, MFAP4, MME, MORC2, MSRB3, MTNR1A, MUS81, MYH3, MYL9, MYO10, MYO9A, NAAA, NAGA, NDOR1, NFIA, NFKB2, NPTX1, NPTX2, NRP2, PAH, PAOX, PAX7, PGGHG, PLCH2, POSTN, PRDM6, PRICKLE2, PRSS12, PTPN14, PTPN21, PXDN, RASAL2, RFX7, RHOU, RMND1, RNF44, ROBO3, SCARA3, SH3GL1, SH3GL3, SLC25A16, SLC25A20, SLC25A28, SLC25A37, SLC25A38, SLC30A10, SLC35E1, SLC35E2B, SLC35G1, SLC38A12, SLC4A3, SLCO6A1, SMAD1, SMAD2, SMAD3, SMC6, SOD1, STK11, STK26, SULT1E1, SYNE2, TGS1, THBS2, TIE1, TIMP4, TLR2, TMEM68, TP53I3, TRAF4, TRIO, TRPA1, TUBG2, UGT2B7, UNC13D, VWA2, WNT5B, ZNRF3

Column: peerj-05-3590-s002.xlsx-Unique_T23_vs_C23-Homo_Sapiens_annotated
Caption: T11 vs. C11, T23 vs. C23, and T11 vs. T23 can be found in **File S2**  DE genes microarray names and annotated names  Click here for additional data file
Genes (76): ABCA3, ABCD3, ABCF1, ADAM10, ADCY2, AKAP10, ALOX5, ARL13B, ARX, ATP5MC2, BAHD1, BMP1, BROX, BRS3, CALM2, CAT, CFAP161, CHIA, CIMIP5, COPG1, CPT1A, CRLS1, CYCS, DDX5, DEGS1, EFHC1, EFHC2, EIF4G1, ETNPPL, FAAH2, FAIM2, FRY, GOLGA6L6, HDLBP, HSP90B1, HSPA13, HSPA5, IQCH, KIF16B, KIFC3, LRRC34, MOK, MSRB2, MT-CO1, MT-CO2, MT-ND3, MT-ND4, MT-ND5, NAPEPLD, NUCB2, NUP155, PAPSS1, PAPSS2, PCGF3, PCK2, POLD1, PPARGC1B, RABL3, RASA1, RIBC2, RPL26, RPLP1, RTN4, SACS, SAR1B, SELP, SLC31A1, SQOR, TCAIM, TEKT1, TIMP1, TNIP1, UBE4A, UMOD, WDSUB1, ZNFX1
